Paper: PMC5463403
Gene lists read by software from the paper's tables and supplementary files (Rummagene). Names were converted to human gene symbols, whatever the organism studied; row order is not kept.

Column: 12967_2017_1222_MOESM1_ESM.doc-4-Target_gene
Genes (15): BMPR2, CCL5, IER3, MICA, MICB, RAB11A, RAB5C, RASSF2, SNAP23, SOCS5, ST14, TP53BP1, ULBP1, USH2A, VAMP3
